Paper: PMC11487282
Source: Rummagene, which extracts columns of genes from supplementary tables. Genes are given as human symbols even where the study used another organism, and not in the table's order.

Column: 41467_2024_53302_MOESM8_ESM.xlsx-Fig_3-Fig_3c_TBvs2D_all_GOenrich_significant
Genes (24): ID1, ANGPTL4, EGR1, MMP3, VEGFA, NOL3, ITGA2, BNIP3L, NFATC4, FOS, PTGS2, RAPGEF3, OCA2, F3, ERO1A, HILPDA, PLK2, HK2, HP, DCN, NDRG1, WNT5A, RORA, SLC2A1
